Paper: PMC8849939
Gene lists read by software from the paper's tables and supplementary files (Rummagene). Names were converted to human gene symbols, whatever the organism studied; row order is not kept.

Column: DM2022-9719671.nxml--Cell_type
Caption: Treg, TAM, M2 macrophage, MDSC, and Tex which are similar to those in TIMER (**Table 4**)  Correlation analysis between CAPG and related genes and immune cell markers in GEPIAFOXP3IL2RAIL7RCCR8TGFB1CCL2CD68IL10CD163MRC1VSIG4MS4A4ACD33ITGAMENTPD1PD1CTLA4LAG3HAVCR2GZMBCD244TIGITBTLACD160
Genes (16): TIGIT CCR8 MS4A4A LAG3 GZMB HAVCR2 STIM1 IL7R BTLA MRC1 VSIG4 IL10 ENTPD1 CD68 CTLA4 CD160

Column: DM2022-9719671.nxml--Gene_markers
Genes (23): CD163 CD68 VSIG4 BTLA IL10 CD244 ITGAM TIGIT IL7R CCR8 IL2RA LAG3 MS4A4A HAVCR2 FOXP3 GZMB TGFB1 CD33 CD160 CTLA4 MRC1 ENTPD1 CCL2
